Gene lists read by software from the paper's tables and supplementary files (Rummagene). Names were converted to human gene symbols, whatever the organism studied; row order is not kept.

Genes (13): CYP19A1, CYP11A1, SOD2, GAPDH, CAT, CYP1B1, GJA4, BMP15, BAX, GSR, SOD1, STAR, GDF9
Column: animals-15-03567.nxml-Table_1-Gene

Paper: PMC12730109
